Paper: PMC2650634
Source: Rummagene, which extracts columns of genes from supplementary tables. Genes are given as human symbols even where the study used another organism, and not in the table's order.

Column: dsn010_dsn010_Table1.xls-Sheet1-Unnamed_1
Caption: [Supplementary Data]
Genes (28): TMSB4X, RPL10A, RPS4X, RPS6, RPS3A, KRT8, ACTB, LGALS1, RPL12, RPS14, YBX1, RPS27L, RPL35A, RPS12, RPL11, RPS13, RPL28, MT2A, RPS28, KRT7, FTH1, RPL41, NDUFB11, RPL13, UBC, ENO1, TPT1, TUBB4B

Column: dsn010_dsn010_Table4.xls-Sheet1-Unnamed_2
Caption: [Supplementary Data]
Genes (25): HK2, DCPS, ZZZ3, PGGT1B, CAPNS1, MSC, NECAB1, PLEKHA7, RGS7BP, DPF3, KRT18, PGLS, USP30, NEBL, CYP2R1, SYNGR3, NUP153, HDHD5, ALOX12B, B4GALT1, MAGI2, DYNC1LI1, TIMP3, FMNL1, PTPRN

Column: dsn010.nxml--Symbol
Caption: the basis of the mRNA size of RefSeq for genes with GeneID in Supplementary **Table 2**  Long-sized full-length cDNA clones with >7 kb insertGOLGB1N4BP2ACACAFLNBFLNCSPTBN1FLNACOL5A1GCN1L1PTPRFSPTAN1FN1PCM1GLIS3BAT2ABCA7WWC2MYH9AGRNCDC42BPBMAP9ROD1TRAM2COL4A1ARHGAP23PLXNB2GPAM
Genes (27): N4BP2, GCN1, ACACA, ARHGAP23, TRAM2, WWC2, FLNC, MAP9, FLNB, MYH9, FLNA, GPAM, GLIS3, GOLGB1, PRRC2A, FN1, COL4A1, COL5A1, SPTAN1, PTBP3, ABCA7, AGRN, SPTBN1, CDC42BPB, PTPRF, PLXNB2, PCM1

Column: dsn010_dsn010_Table3.xls-Sheet1-Unnamed_1
Caption: [Supplementary Data]
Genes (12): TBXT, ACTB, ACTG1, TMSB10, MT2A, EEF1A1, VIM, GAPDH, CRYAB, RPL41, RPLP1, FTH1
